Gene lists read by software from the paper's tables and supplementary files (Rummagene). Names were converted to human gene symbols, whatever the organism studied; row order is not kept.

Genes (16): CLTC, ABR, SEPTIN9, CD79B, BRIP1, TAF15, PHB1, MAP2K4, PRKAR1A, TRAF4, USP6, AXIN2, TK1, THRA, SSTR2, ALOX12
Column: v1.xml-Table_1-Unnamed_1

Genes (19): TCAP, MED24, SLC39A11, GRB7, ORMDL3, PSMD3, ERBB2, STARD3, CYB561, GSDMB, FBXL20, PNMT, PGAP3, MED1, SRCIN1, MIEN1, TANC2, CDK12, TLCD1
Column: v1.xml-Table_3-ErbB2_Positive

Genes (18): MAPT, LRRC46, STH, IGFBP4, RARA, BECN1, HEXIM1, SPATA20, CACNG4, C17orf58, ARSG, NHERF1, CHAD, SLC16A6, RUNDC1, NPEPPS, WNK4, G6PC3
Column: v1.xml-Table_3-Unnamed_4

Genes (18): CCL7, PRKCA, STAC2, BIRC5, TRIM47, KRT23, KRT17, MAFG, UBALD2, KRT14, KRT16, KIF18B, RHBDF2, CCL5, CCL18, SPHK1, SEC14L1, CCL2
Column: v1.xml-Table_3-Unnamed_8

Paper: PMC4142220
